Paper: PMC11141552 (part 1 of 2)
Source: Rummagene, which extracts columns of genes from supplementary tables. Genes are given as human symbols even where the study used another organism, and not in the table's order.

Column: peerj-12-17417-s003.csv--The_differently_expressed_genes_between_lesioned_and_preserved_OA_subchondral_bone_samples
Genes (922): ABCA10, ABCA5, ABCA6, ABCA8, ABCD2, ABLIM3, ACACB, ACADL, ACO1, ACSL1, ACSL6, ACVR1C, ADAMDEC1, ADAMTS14, ADAMTS5, ADAMTSL2, ADCY5, ADCYAP1, ADGRG6, ADH1A, ADH1B, ADH1C, ADHFE1, ADIPOQ, ADIRF, ADORA2B, ADRA2A, ADRB1, ADRB2, AEBP1, AFF3, AGPAT2, AKAP12, AKR1B10, AKR1B15, AKR1C1, AKR1C3, ALDH1L1, ALDH1L2, ALDH2, ALPK2, ALPK3, ALPL, AMOTL2, AMPD1, AMTN, AMY1C, ANGPT1, ANGPT2, ANGPTL4, ANGPTL8, ANKRD18A, ANKRD30A, ANKRD40, ANLN, ANO3, ANO5, ANXA3, AOC3, APCDD1L, APOB, APOBEC3A, APOD, APOH, AQP11, AQP7, AR, ARHGAP20, ARSI, ASPA, ASPHD1, ASPM, ASPN, ASXL3, ATP1A2, ATP6V0D2, ATP8B4, ATP9A, ATXN3L, B3GALT2, B3GAT1, BAIAP3, BAMBI, BANK1, BASP1, BBOX1, BCL6, BEND6, BEND7, BHMT2, BICC1, BIRC5, BMAL2, BMP5, BOK, BRIP1, BTG2, BTNL9, BUB1, C14orf180, C1QTNF6, C1QTNF9, C2CD2, C2CD4B, C3, C6, C6orf141, CA12, CA4, CA9, CADM2, CALB2, CAMP, CAP2, CAPN6, CARD10, CAT, CAV2, CAVIN2, CBFA2T3, CCDC102B, CCDC150, CCDC66, CCDC88B, CCL14, CCL18, CCL2, CCL3, CCL3L3, CCL4, CCL4L2, CCL8, CCN4, CCNB2, CD24, CD300LG, CD36, CD44, CD55, CD69, CD86, CD96, CDC45, CDCA2, CDCA3, CDCA5, CDH2, CDK1, CDKN1C, CDKN3, CDT1, CEACAM3, CEBPA, CELF2, CENPA, CENPF, CENPM, CEP295NL, CEP55, CERCAM, CES1, CFAP91, CFD, CGREF1, CH25H, CHEK1, CHRDL1, CHRDL2, CIDEC, CILP2, CKAP4, CKM, CLDN1, CLDND2, CLIC6, CLSPN, CLSTN2, CMKLR2, CMTM2, CNTFR, CNTN2, COBLL1, COL11A1, COL12A1, COL16A1, COL17A1, COL18A1, COL1A2, COL24A1, COL2A1, COL3A1, COL5A2, COL6A1, COL6A3, COL7A1, COL9A1, COMP, COX6A2, COXFA4L3, CP, CPA1, CPA3, CPT1C, CPXM1, CPZ, CRABP1, CRABP2, CRHBP, CRLF1, CRTAM, CRY2, CRYAB, CRYBG1, CSRP2, CST6, CST7, CSTA, CTF1, CTHRC1, CTPS1, CTSW, CX3CR1, CXADR, CXCL13, CXCL2, CXCL3, CXCL8, CXXC4, CXorf65, CYP27C1, CYP4B1, CYP4F12, CYP4X1, CYP4Z1, CYS1, DACH2, DAPK2, DAPL1, DCDC2, DEFA3, DEFA4, DEPP1, DEUP1, DGAT1, DGAT2, DHRS3, DIAPH3, DIO2, DIRAS1, DIRAS2, DKK3, DLEC1, DLGAP5, DLX4, DMP1, DMRT2, DMRT3, DMTN, DNASE1L3, DNER, DOCK8, DOK5, DSC1, DSG3, DTHD1, DTX1, E2F7, E2F8, EBI3, ECM1, EDN2, EEPD1, EFNB3, EGFL6, EGR1, EGR2, ELMOD1, ELOVL7, EMX2, EPB41, EPB41L4B, EPHX1, EPYC, ERCC6L, ERMN, ERN2, ESCO2, ESM1, ESYT1, EXO1, EZH1, F11R, F12, FABP4, FABP9, FADS2, FADS3, FAH, FAM107A, FAM149A, FAM216B, FAP, FASN, FAXDC2, FGD4, FGF11, FGF13, FGF2, FGF23, FIGN, FKBP10, FKBP7, FLYWCH1, FMO2, FMO3, FN1, FNDC1, FOS, FOSB, FREM1, FRMD6, FRMD7, FRMPD4, FRZB, FYB2, FZD10, FZD4, G0S2, GAB2, GABRA1, GABRA2, GABRA6, GABRE, GALNT14, GALNT15, GALNT5, GAP43, GATM, GDF10, GDF11, GDF6, GHR, GINS2, GJA1, GJB2, GKAP1, GLDC, GLT8D2, GLYAT, GNAZ, GNG4, GPAM, GPC5, GPD1, GPD1L, GPIHBP1, GPNMB, GPR146, GPR158, GPR179, GPR88, GPRIN2, GPSM2, GPT, GPT2, GPX3, GPX7, GRB14, GRP, GRPR, GSDMC, GTSE1, GUCY1A2, GXYLT2, GYG2, GZMA, GZMB, GZMH, GZMK, H1-1, H1-5, H2AC13, H3C15, H3C2, H6PD, HAS2, HCAR1, HCAR3, HCRTR2, HDC, HEBP2, HEPACAM, HES1, HEY1, HID1, HJURP, HK2, HLF, HMCN1, HMMR, HOMER2, HOOK2, HOXA3, HOXD10, HPGD, HRCT1, HSD11B1, HTRA1, HTRA3, IBSP, IDH1, IER2, IFITM5, IGLL1, IGLL5, IGSF9B, IL11, IL12RB2, IL1B, IL25, INHBA, INHBB, INSYN2B, IRF4, IRS2, IRX6, ITGA11, ITGA7, ITGAL, ITGB1BP1, ITIH5, ITLN1, JAKMIP2, JCHAIN, JUN, JUNB, JUND, KAZALD1, KBTBD11, KBTBD13, KCNA4, KCNB1, KCNIP1, KCNIP4, KCNK2, KCNMA1, KCNN4, KCNS1, KCTD8, KDELR2, KDELR3, KIF18A, KIF1A, KIF20A, KIF23, KIFC1, KL, KLB, KLHL30, KLRF1, KRT12, KRT79, KRT80, LAIR1, LAMP5, LCTL, LDHD, LEP, LEPR, LGALS12, LGI1, LHX2, LILRB5, LIN7A, LIPE, LMO3, LOX, LOXHD1, LOXL4, LPAR3, LPAR4, LPL, LRIG1, LRRC15, LRRC17, LRRC2, LRRC8E, LRRN1, LTBP2, LUM, LURAP1L, LUZP2, LVRN, LYPD1, LYVE1, MAGEB6, MAL2, MAOA, MAOB, MAPK10, MAPT, MARK1, MATN3, MATN4, MCAM, MCHR1, MEI1, MELK, MEPE, MESP1, MEST, MFAP4, MGAT3, MGLL, MGST1, MLLT11, MLXIPL, MMD, MMP11, MMP13, MMP14, MMP2, MMP23B, MMRN1, MND1, MOGAT1, MRAP, MS4A15, MS4A4E, MSMB, MSMP, MSX1, MT1G, MTLN, MTTP, MTURN, MYBPC2, MYH7, MYH7B, MYL9, MYO16, MYO3A, MYOM1, MYZAP, MZB1, NALF1, NCF1, NDC80, NDP, NDRG2, NEXMIF, NFKBID, NFKBIZ, NIPSNAP3B, NKD2, NKG7, NMB, NMNAT3, NMUR1, NNAT, NOX5, NPAS1, NPR1, NPR3, NPY1R, NPY5R, NQO1, NR2F1, NR3C2, NR4A1, NRBP2, NSG1, NSUN7, NTMT2, NTRK2, NUDT11, NUF2, NUSAP1, NXPE4, OGN, OLFM4, OLFML2B, OMD, OPCML, OR10G2, OR52E8, OR8K5, OSTC, OVOL1, P2RY13, P2RY14, P3H1, P3H4, P4HA2, PAK5, PALM, PALMD, PANX3, PAPSS2, PAQR5, PARD6B, PARD6G, PATL2, PAX1, PBK, PCDH20, PCDH7, PCK1, PCLAF, PCOLCE, PCSK1, PDE10A, PDE3B, PDE8B, PDGFRL, PDZRN4, PECR, PEX19, PFKFB1, PGBD5, PHLDA1, PHLDA3, PIK3C2B, PIMREG, PISD, PKD1L1, PKNOX2, PKP2, PLAAT1, PLAAT3, PLAT, PLAUR, PLCD4, PLCXD3, PLD6, PLEK2, PLEKHA6, PLIN1, PLIN4, PLIN5, PLPPR3, PLXNA4, PNMA2, PNPLA2, PNPLA7, POGLUT2, POSTN, POU2AF1, PPARG, PPEF1, PPIC, PPP1R14C, PPP1R1A, PPP1R36, PPP1R9A, PPP6R1, PRICKLE2, PRKAA2, PRKAR2B, PRL, PROM2, PRR16, PRRT4, PRRX1, PRRX2, PRSS23, PRSS35, PRSS57, PRXL2A, PTCHD4, PTGDS, PTGER3, PTGER4, PTGES, PTPRF, PTPRZ1, PTTG1, PWWP3B, PYCR1, PYGL, RAB15, RAB23, RAB27B, RAB6B, RAD51, RAD54L, RADIL, RAP1GAP, RARRES2, RASD1, RBP4, RBP7, RBPMS, RCC1, RDH5, REEP1, REP15, RERGL, RETSAT, RGS13, RGS6, RHBDL2, RIC3, RNF141, RNF150, RNF157, RNF182, RORC, RPA4, RPL39L, RS1, RSPO1, RSPO3, RSPO4, S100A12, S100A3, S100A4, S100A8, S1PR3, SACK1D, SBSN, SCEL, SCG2, SCG5, SCML2, SCN4A, SCN9A, SCNN1B, SCRN2, SEMA3G, SERPINA11, SERPIND1, SERPINE2, SERPINH1, SEZ6L2, SFRP1, SGK2, SGMS2, SH2D1B, SH3BGRL2, SH3BP5, SHANK3, SHC3, SHCBP1, SHISA3, SHISA6, SHISAL2B, SHMT1, SIGLEC1, SIK2, SKA1, SKA3, SLAIN1, SLC13A5, SLC14A1, SLC16A10, SLC16A3, SLC19A3, SLC1A5, SLC20A2, SLC22A3, SLC24A3, SLC26A4, SLC2A4, SLC51B, SLC6A16, SLC7A10, SLC8A3, SLC9A2, SLFN13, SLITRK4, SLITRK6, SLN, SMIM3, SMOX, SMPD3, SNCG, SNN, SNX1, SOHLH2, SORBS1, SORL1, SOST, SOX11, SPAAR, SPC25, SPOCD1, SPOCK3, SPON1, SQLE, SRGAP3, SRPX, SSTR1, ST6GAL2, STAC, STAP1, STEAP2, STK32A, STMN2, STXBP6, STYK1, SULF1, SULT1A2, SULT1B1, SUSD4, SV2B, SYCP2L, SYN2, SYNDIG1, SYNM, SYT13, SYTL2, SYTL3, TACC1, TAFA5, TBX21, TC2N, TCF15, TCF7L1, TCN2, TDO2, TEDC2, TENT5C, TFF3, TGFB3, TGFBI, THBS2, THBS4, THRSP, THY1, TIMP4, TK1, TLCD4, TLR10, TM7SF2, TMC5, TMCC1, TMED3, TMEM119, TMEM131L, TMEM132C, TMEM132E, TMEM158, TMEM200A, TMEM236, TMEM255A, TMEM37, TMEM45A, TMEM88, TMEM8B, TMOD1, TMSB15A, TNF, TNFAIP6, TNFRSF11B, TNFRSF12A, TNFRSF13B, TNFRSF17, TNFSF11, TNMD, TNNT3, TNP1, TNS1, TNS2, TOGARAM2, TOP2A, TOX3, TPBG, TPPP, TPSAB1, TPSD1, TPST1, TRARG1, TREM2, TRHDE, TRIB1, TRIM50, TSPAN2, TSPAN8, TSPYL2, TSTD1, TTK, TTLL10, TTPA, TUBB2B, TUBB3, TWIST2, TXNIP, TYMS, UBE2C, UBE2T, UCN2, UTS2B, VAT1L, VCAN, VENTX, VIPR1, VNN1, VPS18, VSNL1, VWC2, VWF, VXN, WASF3, WFDC1, WFS1, WIF1, WNT1, WNT16, WNT2B, WNT5A, WSCD1, XG, ZAP70, ZBTB16, ZCCHC13, ZDHHC11, ZFP36, ZNF219, ZNF385C, ZNF534, ZNF831

Column: peerj-12-17417-s004.csv--genesymbol
Genes (789): A2ML1, ABCA13, ABCB4, ABCG4, ABHD5, ACKR5, ACSL1, ACSL6, ADAMTS1, ADAMTS10, ADAMTS4, ADAMTSL2, ADD2, ADH1C, ADH4, ADM, ADORA3, AGPAT2, AHCY, AHNAK2, AHRR, AHSP, AKAP19, AKR1B15, ALAS2, ALB, ALDH1A2, ALOX12, ALOX15B, ALOX5AP, ALPK2, AMBP, AMTN, ANGPTL4, ANGPTL5, ANGPTL8, ANK1, ANO1, ANO3, ANO5, ANOS1, ANP32E, ANXA3, AP5B1, APCDD1L, APLNR, APMAP, APOBEC3A, APOD, AQP9, AREG, ARG1, ARL4C, ARSI, ASIC1, ASPN, ATP1B3, ATP2C2, AUNIP, AVPR2, AZU1, B3GALT2, B4GALNT1, BASP1, BAZ1A, BCL2A1, BEX1, BFSP1, BGLAP, BHLHE22, BMP3, BMP8A, BMX, BPI, BSPRY, BTBD8, BTC, C10orf105, C1QTNF3, C1QTNF8, C1orf162, C2orf80, C5AR1, C9, CA1, CA2, CABCOCO1, CACNA1E, CADM2, CALCR, CAMP, CATSPERT, CBLN2, CBLN3, CCDC102B, CCDC30, CCDC42, CCL23, CCL4L2, CCL8, CCN5, CCNH, CD163, CD177, CD38, CD5L, CDA, CDH1, CDH11, CDH13, CDH2, CDKN3, CEACAM3, CEACAM6, CEACAM8, CEBPE, CEMIP, CEP126, CFAP20DC, CFAP263, CFP, CHAD, CISH, CLC, CLDN1, CLEC18B, CLEC1B, CLEC2L, CLEC3A, CLEC4D, CLEC5A, CLGN, CLIC3, CMTM2, CNTN1, CNTNAP2, COL10A1, COL11A1, COL13A1, COL15A1, COL17A1, COL1A1, COL1A2, COL22A1, COL24A1, COL2A1, COL3A1, COL5A2, COL6A1, COL8A1, COL8A2, COMP, CORO2A, CPEB1, CPZ, CR1, CR1L, CRABP1, CRABP2, CRIP1, CRISP3, CRISPLD1, CRISPLD2, CRLF1, CRTAC1, CRTAM, CSF3R, CSRNP3, CST7, CSTA, CTHRC1, CTSG, CTSL, CUBN, CX3CR1, CXCL10, CXCL11, CXCL14, CXCL8, CXCL9, CXCR1, CXCR4, CYP27C1, CYP4F12, CYP4F3, CYP8B1, CYS1, CYTIP, DACT2, DAPL1, DBP, DCSTAMP, DDIT4, DDX21, DDX3Y, DEFA3, DEFA4, DEFA6, DEPDC1, DEPP1, DGKI, DHRS13, DHRS3, DIO2, DIRAS1, DKK3, DLGAP5, DLX3, DLX6, DNASE2B, DNTT, DPPA4, DPT, DPY19L2, DPYSL3, DRC2, DUSP19, DUSP21, E2F2, E2F4, E2F8, ECM1, ECM2, EDARADD, EGFL6, EGR2, EGR3, EIF1AY, EIF4EBP1, ELANE, EMID1, ENO1, ENPP6, ENTPD3, EPB42, EPHB3, EPX, ERAP2, EREG, ERO1A, F2RL3, FABP4, FAM13C, FAM216B, FAM9C, FAP, FASLG, FASN, FBXL2, FCAR, FCER1A, FCER1G, FCN1, FCN2, FEN1, FGF10, FGFR3, FGG, FGR, FKBP5, FLRT3, FN1, FNDC1, FOXS1, FPR1, FPR2, FZD8, GABRB2, GADD45A, GADD45B, GALNT15, GAP43, GAPDH, GATA1, GATA6, GCA, GDF10, GFI1B, GGCT, GHR, GLDN, GLI1, GLIPR2, GLRX, GLT1D1, GLT8D2, GLUL, GNG4, GP6, GPAT3, GPR158, GPR160, GPR179, GPR183, GPR20, GPR84, GPX3, GRP, GSTT1, GUCY1A1, GXYLT2, GYPA, GYPB, GYPC, GYS2, GZMH, H1-2, H1-3, H1-4, H1-5, H2AC12, H2AC13, H2AC14, H2AC15, H2AC16, H2AC17, H2AC19, H2AC7, H2AC8, H2BC11, H2BC14, H2BC17, H2BC3, H2BC5, H2BC9, H3C10, H3C15, H3C2, H3C4, H3C7, H4C5, H4C6, HAL, HAPLN1, HBA2, HBB, HBD, HBG1, HBM, HBQ1, HCLS1, HECW2, HEMGN, HEMK1, HERC6, HES5, HEY2, HHIPL2, HILPDA, HK3, HMBS, HMCN1, HMGA1, HMGB2, HMOX1, HNRNPAB, HOMER2, HOXB7, HP, HPR, HPRT1, HRH4, HSPA4L, HTR2A, HTR2B, HTRA1, ID1, IDH2, IER2, IFI44L, IFIT1, IFIT1B, IFIT2, IFIT3, IFITM5, IGFBP3, IGLL1, IGLL5, IGSF9B, IHH, IHO1, IL11, IL17RD, IL18RAP, IL1R2, IL2RB, IL33R, IL40, INS-IGF2, INSC, IRAK3, IRGM, IRS2, IRX6, ISG15, ISG20, ISM1, ITGA2, JMJD6, KANK4, KAZALD1, KCNK2, KCNS1, KCNS3, KDELR3, KDM5D, KEL, KIF25, KLF1, KLHL30, KLHL41, KLK1, KLK3, KRT79, L1TD1, LALBA, LBP, LCN2, LDHA, LDLRAD2, LGALS12, LHX2, LILRA5, LILRA6, LILRB3, LIN7A, LINGO1, LIPC, LMNB1, LMO3, LMO7, LPAR4, LPCAT3, LRG1, LRRC10B, LRRC15, LRRC17, LRRC3B, LRRC4, LRRC7, LRRC8E, LTBP3, LTF, LUM, LUZP2, LY6G6F, LYVE1, MAGEB6, MAMDC2, MAP1B, MATN4, MCEMP1, MCTP2, MED12L, MEDAG, MEGF10, MEOX1, MEST, MFSD2A, MGAM, MMP1, MMP11, MMP16, MMP23B, MMP7, MMP8, MMRN1, MNDA, MPO, MRAP2, MS4A3, MSMP, MSRB1, MT1A, MT1B, MT1M, MT1X, MT2A, MTFP1, MTHFD2, MTLN, MXD1, MXRA5, MXRA8, MYB, MYC, MYH1, MYLK, MYO1G, MYO1H, MYOC, MYOM1, MYOM2, MYOM3, MZB1, NAALAD2, NAMPT, NAP1L3, NCKAP5, NDST4, NEIL3, NFE2, NFIL3, NKG7, NKX3-2, NMNAT2, NNMT, NOG, NOP16, NOX5, NRK, NT5DC4, NUF2, ODAD2, OGN, OLFM4, OMD, OOSP2, OPCML, OR2G6, OR51E1, OR52E8, ORM1, ORM2, OSBP2, OXTR, P2RY14, P2RY2, P2RY8, PADI4, PAMR1, PCDHAC2, PCDHB6, PCDHGB6, PDE11A, PDE3A, PDE3B, PDE4B, PDE6H, PDGFRL, PDK1, PDK4, PDZK1IP1, PENK, PF4, PF4V1, PGBD5, PGD, PGLYRP1, PHC2, PI15, PITHD1, PKD1L1, PKP2, PLA2G2A, PLA2R1, PLAC8, PLCD4, PLIN2, PLN, PLXDC1, PNMA8A, PNP, POU2AF1, PPA1, PPBP, PPEF1, PPFIBP2, PPIF, PPP1R14C, PPP1R27, PRAM1, PRG2, PRG3, PRG4, PRKAR2B, PROK2, PROM1, PRR23A, PRRT2, PRRT4, PRSS35, PRSS57, PRTFDC1, PRTG, PRTN3, PTCHD4, PTCRA, PTH2R, PTN, PTPRD, PTPRZ1, PTX3, PYGL, QRFPR, RAB20, RAB44, RAB7B, RAN, RASL12, RASSF9, RBM38, RCL1, RCOR2, REEP2, RELN, REP15, RERGL, RETN, RETREG1, RFESD, RFTN2, RGL4, RGS1, RGS11, RGS2, RGS7BP, RGS9, RHAG, RHBDL2, RHCE, RHD, RHOU, RIMBP3, RIPOR2, RIPPLY2, RNASE2, RNASE3, RNF144B, RNF207, RPL22L1, RPS4Y1, RPS4Y2, RRM2, RSAD2, RSPO2, RTL3, RTP4, RUNX1T1, RYR1, S100A12, S100A8, S100A9, S100P, S1PR4, SAA1, SALL1, SAMSN1, SAP30, SBK1, SBSN, SCARA5, SCN2B, SCN4B, SELE, SEMA3D, SERPINB1, SERPINB10, SERPINB2, SFRP2, SGCD, SGMS2, SHC4, SHISAL2B, SHOX2, SIGLEC10, SIGLEC12, SIGLEC5, SLA, SLAIN1, SLC11A1, SLC13A5, SLC16A10, SLC19A2, SLC1A3, SLC1A5, SLC22A16, SLC22A4, SLC25A21, SLC25A37, SLC25A5, SLC26A4, SLC26A8, SLC27A2, SLC28A3, SLC2A1, SLC2A14, SLC2A3, SLC2A4, SLC2A5, SLC36A2, SLC36A4, SLC44A3, SLC4A1, SLC51A, SLC6A1, SLC7A1, SLC7A5, SLC8A3, SLC9A2, SLCO1C1, SLCO4A1, SLIT2, SLIT3, SLPI, SMIM24, SMIM3, SMOC2, SMPD3, SNCA, SNRPB, SOD2, SOX11, SOX3, SPAG17, SPOCK1, SPTA1, SRGAP3, SRGN, SSC5D, STAR, STMN2, STOM, SULT1B1, SYT13, SYTL2, TAS2R20, TBC1D8B, TCN1, TEF, TESC, TFRC, TGFB3, TGM2, THBS4, THSD4, THY1, TIMP4, TKT, TLR2, TLR7, TM4SF18, TMC7, TMEM119, TMEM154, TMEM196, TMEM255A, TMIGD3, TMOD1, TNF, TNN, TNNT3, TOX3, TP63, TPPP3, TREML1, TRH, TRIL, TRIM58, TTR, TUBA4A, TUBB1, UCK2, UGCG, UNC5B, UTY, VNN2, VPREB1, VSNL1, VSTM1, VWC2, WNT1, WNT2B, WNT4, WNT5A, XAF1, XBP1, XK, YBX3, ZC2HC1A, ZCCHC13, ZFAND5, ZIC2, ZNF114, ZNF436, ZNF469, ZNF683, ZNF846, ZSCAN23

Column: peerj-12-17417-s005.csv--genesymbol
Genes (885): A4GALT, AASS, ABCA3, ABCC3, ABHD5, ABLIM1, ABTB2, ACACB, ACADL, ACKR1, ACKR3, ADA2, ADAMTS1, ADAMTS5, ADAMTS9, ADAMTSL3, ADAP2, ADCY2, ADCY7, ADGRA3, ADGRG1, ADH1B, ADH1C, ADM, ADRA2A, AFF1, AGTR1, AIF1, AK4, AKR1B10, ALDH5A1, AMPH, ANG, ANGPTL2, ANGPTL4, ANGPTL7, ANGPTL8, ANK3, ANKH, ANKRD1, ANOS1, ANTXR1, AOAH, AOC2, AOX1, AP4M1, APLNR, APOB, APOBEC3F, APOD, APOE, APOLD1, AQP9, ARC, AREG, ARHGAP22, ARHGAP25, ARHGAP6, ARID5A, ARID5B, ARL4A, ARL4C, ARRB1, ARVCF, ASIC2, ASNS, ASPM, ASPN, ASTE1, ATF3, ATP13A2, ATP6V0E2, ATXN1, B3GALNT1, BAG3, BATF, BCL6, BDKRB2, BGN, BHLHE40, BIN2, BLNK, BMAL1, BMP2, BNIP3, BRD4, BTC, BTG1, BTG2, BTG3, BTG4, BTN3A1, BTN3A2, BTN3A3, BZW1, C14orf132, C1QA, C1QTNF3, C1RL, C1orf21, C1orf54, C2, CALCB, CALML4, CAPG, CASKIN2, CASQ2, CBLB, CBR1, CBR3, CCDC102B, CCDC59, CCDC69, CCL2, CCL20, CCL23, CCL4, CCL8, CCN1, CCNL1, CCR5, CD180, CD2, CD28, CD37, CD4, CD52, CD69, CD74, CD82, CD83, CDA, CDC42EP3, CDC42EP4, CDH11, CDH19, CDK5, CDKAL1, CDKN1A, CDO1, CDON, CEACAM8, CEBPA, CEBPB, CEBPD, CEP55, CEP72, CFAP69, CFI, CH25H, CHD1, CHIT1, CHST7, CITED2, CLDN17, CLDN5, CLEC4A, CLEC7A, CLIC3, CLN6, CLSTN2, CMKLR2, CNN1, CNOT8, COG7, COL11A1, COL14A1, COL1A1, COL1A2, COL3A1, COL5A1, COL5A2, COPZ2, COQ10B, CORO1A, COXFA4L2, CPA3, CPEB1, CPVL, CRABP2, CRIP1, CRISPLD2, CRY1, CRY2, CRYGA, CSF1R, CSF2RA, CSF3, CSK, CSN1S1, CSRP2, CST7, CTH, CUEDC1, CX3CL1, CX3CR1, CXADR, CXCL1, CXCL2, CXCL3, CXCL8, CXCR2, CYBA, CYBB, CYP26B1, CYP4B1, DAAM2, DAB2, DCXR, DDIT4, DDX21, DDX3Y, DENND1B, DEPP1, DGKB, DNAJA1, DNAJB1, DNAJC17, DNALI1, DNASE1L3, DOCK10, DOCK2, DOCK4, DOK2, DPEP2, DPT, DPYS, DPYSL3, DPYSL4, DUOX2, DUSP1, DUSP2, DUSP4, DUSP5, DYRK3, ECSIT, EDN1, EDNRB, EGF, EGLN3, EGR1, EIF1AY, EIF2AK3, ELL2, ELOVL4, EMP1, EMP3, ENC1, ENO2, EPHA3, EPYC, ERAP2, EREG, ERO1B, ETS2, FADS3, FAM107A, FAM110D, FANCE, FANCF, FAP, FASN, FBLN1, FBP1, FBXO5, FCER1A, FCN3, FDXR, FFAR2, FGF9, FHL5, FHOD3, FIRRM, FKBP5, FMO1, FMO2, FNDC11, FNDC4, FOLR2, FOS, FOSB, FOSL1, FOSL2, FOXC2, FOXD1, FOXM1, FOXO3, FOXO4, FPR3, FUCA1, GABARAPL1, GABRA4, GABRB1, GADD45A, GADD45B, GAL3ST4, GALNT1, GAMT, GAP43, GASK1B, GATA6, GATB, GBE1, GCH1, GCHFR, GDF15, GGT5, GJA4, GLRX, GLT8D2, GLUL, GMNN, GOLM1, GPM6B, GPR171, GPR183, GPR4, GPR6, GPR65, GPR88, GPRC5A, GRAMD1C, GRAMD2B, GRIA2, GSTZ1, GTPBP4, GUCA1A, H1-0, H1-1, H1-10, H1-2, H2AC15, H2BC9, HACD1, HAS1, HCFC1R1, HCK, HERC4, HESX1, HILPDA, HIRIP3, HK3, HLA-DMA, HLA-DMB, HLA-DPA1, HLA-DPB1, HLA-DQA1, HLA-DQB1, HLA-DRA, HMGB2, HNMT, HNRNPA1, HP, HPGDS, HS3ST2, HS3ST3A1, HSD11B1, HSD11B2, HSPA5, HSPA6, HTR2B, ICAM1, ICAM3, ID2, IER2, IER3, IER5, IFI27, IFIT1, IFRD1, IGFBP2, IGK, IGLL1, IHH, IKZF1, IL11RA, IL15RA, IL1B, IL1R1, IL1R2, IL33, IL3RA, IL6, IMPG1, INHBA, INHBB, INSR, IQCH, IRAG2, IRAK3, IRS2, ISLR, ITGAL, ITGB2, ITPKB, ITPKC, JCHAIN, JMJD4, JPT1, JUN, JUNB, JUND, KAZALD1, KCNK3, KCNMA1, KCNN4, KCNQ1, KDELR3, KDM3A, KDM5D, KDM6B, KIF20A, KIF24, KIF4A, KLF10, KLF13, KLF2, KLF4, KLF6, KLF9, KLHL26, KLHL29, KLHL4, KRT7, L1TD1, LAIR1, LAMA2, LAMA3, LAMA4, LAMB1, LAMC3, LBP, LDLR, LFNG, LGALSL, LGI2, LGMN, LIF, LILRB1, LILRB2, LILRB3, LILRB4, LIN7A, LIPA, LIPC, LIPF, LIPG, LMOD1, LONRF1, LRCH1, LRP1B, LRRC15, LRRC17, LRRC32, LST1, LTA4H, LTB, LTC4S, LY86, LYL1, MAFF, MAGI2, MAK, MAN1A1, MAOA, MAP1B, MAP3K1, MAP3K13, MAP3K8, MARCKS, MAT2A, MBL2, MCF2L2, MCL1, MCM10, MCOLN3, MDK, ME2, MEST, MFGE8, MGAT4C, MID1IP1, MILR1, MKNK2, MLXIPL, MME, MMP1, MMP13, MMP3, MMP9, MNDA, MORC1, MRC2, MRPL35, MS4A1, MSR1, MSTN, MSX1, MT1E, MT1F, MT1G, MT1H, MT1M, MT1X, MTHFD2, MTNR1B, MTSS1, MTUS2, MUC1, MUC6, MXRA5, MYC, MYH11, MYH4, MYH6, MYOC, MYOM2, MZB1, NAGK, NALF1, NAMPT, NAP1L3, NBL1, NCOR2, NDC80, NDRG1, NEDD9, NELL1, NEUROG3, NFIL3, NFKB2, NFKBIA, NID1, NID2, NKG7, NKX3-2, NNMT, NOL4, NOP16, NOS3, NOVA1, NOX4, NOX5, NPAS2, NPL, NPR3, NR4A1, NR4A2, NR4A3, NREP, NUDT1, NUDT11, NUDT6, NUP58, NXT1, OAS1, OGFRL1, OGN, OLFM4, OLFML2B, OLR1, ORC1, OSBPL3, P2RY13, P2RY2, P3H2, PAGE1, PAGR1, PCDH12, PCDHGA8, PCK1, PCOLCE, PCYT1B, PDE4B, PDE5A, PDK1, PDK4, PELI1, PENK, PER3, PEX5, PFKFB3, PHACTR1, PHC2, PHGDH, PHKA1, PID1, PIGA, PILRA, PIM1, PKIA, PLA2G15, PLA2G2E, PLBD1, PLEKHA2, PLEKHA4, PLEKHS1, PLGRKT, PLIN2, PLK2, PLK3, PLN, PLPP3, PLS1, PLVAP, PLXNB2, PLXNC1, PMAIP1, PNMA8A, PNMT, PNRC1, POMT1, POU1F1, POU2AF1, PPARGC1A, PPIC, PPIF, PPM1E, PPM1H, PPP1R15A, PPP1R16B, PPRC1, PRG2, PRMT7, PRR16, PRR5L, PRSS23, PSG7, PTGDS, PTGIR, PTGS1, PTGS2, PTHLH, PTN, PTPRC, PTPRG, PTPRT, PTX3, PUS7, PVALB, PYGB, QTRT1, RAB23, RAB38, RAG1, RAI1, RAMP2, RARRES1, RASGRP3, RBPMS, RCN3, RELB, REN, RERGL, RETREG1, REV3L, RFXAP, RGCC, RGS1, RGS13, RGS16, RGS2, RGS3, RGS4, RHOB, RHOBTB1, RHOBTB3, RIMBP2, RLF, RNASEL, RNASET2, RND1, RND3, RORA, RPE65, RPGR, RPS4Y1, RRAD, RRP9, RRS1, RTN1, RTP4, RUFY2, RYR2, S100P, S1PR1, SAMSN1, SAP30, SASH1, SAV1, SBNO2, SCARA3, SCD, SCG3, SCML1, SCN3A, SCRG1, SCUBE2, SDC3, SDC4, SEL1L3, SELE, SELL, SELPLG, SEMA3A, SEMA3C, SEMA4D, SEMG2, SERPINA3, SERPINE1, SERPINE2, SGCG, SHCBP1L, SHISAL1, SIAH2, SIL1, SLC12A1, SLC12A8, SLC16A7, SLC18A2, SLC19A2, SLC23A2, SLC2A3, SLC38A1, SLC38A4, SLC39A14, SLC5A2, SLC5A3, SLC5A6, SLC6A3, SLC6A8, SLC7A5, SLC9D1, SLCO4A1, SMAD7, SMARCAL1, SNAI1, SNAPC1, SNCAIP, SNRPA1, SOCS2, SOCS3, SOCS6, SORL1, SOX13, SOX17, SOX9, SP1, SPDL1, SPEN, SPHK1, SPMAP2, SPON1, SPP1, SPRY1, SPRY2, SPSB1, SRSF7, ST8SIA1, ST8SIA4, STAP1, STATH, STC1, STC2, STMN2, STX11, SULF1, SUSD4, SV2B, SVEP1, SYK, SYT17, SYTL2, TAC1, TAGLN, TAPBPL, TBL1XR1, TCIM, TDO2, TENM3, TEX13A, TFPI, TFRC, TGFBR3, TGIF1, THBD, THBS1, THBS4, THY1, TICAM1, TIMP1, TIMP4, TIPARP, TK1, TLR7, TLR8, TM4SF1, TMEM106C, TMEM143, TMEM255A, TMEM38B, TMEM51, TNF, TNFAIP3, TNFRSF10B, TNFRSF11A, TNFRSF17, TNFSF11, TNFSF15, TNFSF9, TNIP3, TNS3, TOB1, TOP2A, TOX3, TPPP3, TPSAB1, TPSB2, TRAF3IP2, TREM2, TRIB1, TRIL, TRIM9, TSC22D3, TSKU, TSPAN2, TSSC4, TTC9, TTLL1, TUT1, TWIST1, TXNIP, TYROBP, UAP1, UBE2O, UCP2, UGCG, UPP1, USH2A, USP36, USP49, USP53, VAMP8, VASH1, VCPIP1, VEGFA, VEGFC, VKORC1, VNN2, WASF1, WASF3, WEE1, WIF1, WNT11, WNT5B, WWC1, XAB2, YBX3, YKT6, ZBED8, ZBTB16, ZBTB43, ZFAND5, ZFHX3, ZFP2, ZFP36, ZFP36L2, ZIC3, ZKSCAN7, ZMAT5, ZNF135, ZNF165, ZNF221, ZNF331, ZNF395, ZNF423, ZNF528, ZNF639, ZNF668, ZNF671, ZNF674, ZNF710, ZNF711, ZNF74, ZNF780B

Column: peerj-12-17417-s006.csv--genesymbol
Genes (574): AASS, ABI3BP, ACACB, ACSL4, ACTA1, ACTN2, ADAM15, ADAMTS1, ADAMTS9, ADAMTSL2, ADCYAP1R1, ADGRB3, ADGRD2, ADGRE3, ADM2, ADPRH, AGBL3, AKT2, ALPK1, ALX4, AMPD1, ANGPTL4, ANGPTL8, ANKH, ANKRD11, ANKRD36B, ANKZF1, ANOS1, ANXA13, APOB, APOD, APOH, APOLD1, ARC, AREG, ARHGAP33, ARID5A, ARR3, ASGR2, ATF3, ATP13A3, ATP2A1, ATP6V1B1, ATP8B1, ATP8B3, ATXN2L, AZGP1, BAIAP3, BAZ1A, BCL2A1, BHLHE40, BMAL1, BMP2, BRDT, BRINP1, BTBD18, C17orf75, C3orf52, C5AR2, CA4, CACNA2D3, CACNG5, CAPN15, CBLB, CBX8, CCDC198, CCDC87, CCDC88C, CCL19, CCL20, CCL25, CCN1, CCNL1, CCZ1B, CD27, CD52, CD79A, CD83, CDC42EP2, CDKN1A, CEMIP2, CFHR4, CH25H, CHAD, CHM, CHML, CITED1, CKM, CLDN3, CLIC3, CNPY4, COL11A1, COL8A1, COL9A3, COLQ, COMP, COPZ2, COQ8B, COXFA4L2, CPA1, CR2, CRISPLD2, CRYBB1, CSAD, CSRNP3, CSRP3, CST6, CTNNB1, CX3CR1, CXCL13, CXCL14, CXCL2, CXCL3, CXCL8, CXCR1, CXCR2, CYP2W1, CYP4F3, CYTH3, DAB1, DCAF4, DDX31, DDX3Y, DDX43, DDX51, DIP2A, DKK2, DLK2, DNAJC3, DNMT3A, DRD1, DSG2, DUOX2, DUSP1, DUSP2, DUSP4, DUSP5, DYM, EBF2, EBLN2, EDNRB, EGR1, EGR2, ENO3, EPHA4, EPN1, EPYC, ERAP2, ERCC6L, EREG, ESF1, ESPN, ETV4, EYA1, F12, FASN, FBXW12, FCGBP, FCGR3B, FCN1, FFAR2, FGF14, FGF23, FKBP5, FNDC11, FOSB, FOSL1, FOSL2, FOXC2, FPR2, FRK, FRMD4A, GABBR1, GABPA, GADD45B, GALR2, GAN, GDAP1L1, GDF10, GDNF, GFAP, GIMAP4, GJA5, GJB1, GLI1, GNA13, GOLGA8A, GPC5, GPR18, GPR183, GPR37, GPR39, GPR88, GPRC5A, GRAMD1C, GRAP2, GREM1, GRIA2, GRK1, GSDMB, GTF2I, GUCA1A, GZMK, H2BC11, H2BC15, HAS1, HAUS2, HBD, HDAC11, HDAC7, HEMK2, HES1, HESX1, HIC1, HIPK2, HKDC1, HLA-DOB, HLA-DQB1, HLA-DQB2, HLA-DRB4, HMOX1, HNRNPH1, HOXA1, HOXA2, HOXB8, HOXD11, HPD, HSD11B2, HTR2B, IBA57, ICAM4, IER2, IER3, IFIT1, IFNA8, IGFBP1, IGK, IGLL5, IL13RA2, IL18R1, IL18RAP, IL1B, IL1R2, IL1RN, IL20RA, IL33R, IL36R, IL3RA, IL6, INHBA, INHBB, IPO4, IRAK3, IRX4, ISG15, ITGAX, ITIH4, JCHAIN, JUN, JUNB, KBTBD4, KCNA5, KCNC2, KCNF1, KCNK15, KCNK2, KCNN3, KCNQ4, KCNV1, KDM4D, KDM5D, KDM6B, KDM7A, KERA, KIF13A, KISS1, KLF13, KLF4, KLF6, KLF9, KLHL1, KLHL29, KLHL41, KLK12, KNL1, KRT19, KRT5, KRTAP5-8, LAMA3, LCAT, LCK, LDLR, LGALSL, LGI1, LIF, LIPC, LMNB1, LRCH1, LRRC15, LRRC3, LSM14B, LYPD3, MACF1, MAFF, MAFK, MAG, MAGI1, MAK, MAP2K7, MAP3K8, MAPKBP1, MAT2A, MB, MBL2, MBTD1, MCL1, MGAM, MIS18BP1, MLIP, MMP14, MN1, MS4A1, MSTN, MT4, MTCL2, MTHFD2, MUC3B, MVD, MXD1, MYBPC1, MYBPC2, MYC, MYH1, MYH2, MYL1, MYL11, MYL2, MYOC, MYOG, MYOT, MYOZ2, MZB1, MZT2B, NAA15, NAMPT, NBEAL2, NEB, NEDD9, NELL1, NEUROD1, NFAT5, NFE2, NFIC, NFIL3, NFKB2, NID1, NKTR, NLGN4Y, NMUR1, NOL4, NPAS2, NPTX2, NR4A1, NR4A2, NR4A3, NR5A1, NTF3, NUDT4, NVL, ORM1, OSM, OTUB2, PACS1, PACSIN3, PCDH17, PCDHB11, PCDHB13, PCDHB6, PCDHGA3, PCDHGA8, PCDHGC3, PCYT1B, PDCD1LG2, PDE6A, PDE6B, PDE9A, PDGFA, PDK4, PDZK1IP1, PDZRN4, PFKFB1, PFKFB3, PGF, PGLYRP1, PHACTR1, PHLDA1, PINLYP, PKD2L2, PLEKHH3, PLPPR3, PNMA8A, PNMT, PNPLA4, PODNL1, POLR1B, POU2AF1, POU5F1B, PPEF2, PPM1E, PPP1R15A, PPP1R3C, PPRC1, PRODH2, PRR11, PSG2, PSPH, PTGS2, PTK6, PTN, PTX3, PUS1, PUS7, PVR, PYGM, R3HCC1L, RAPGEF1, RCAN3, RCVRN, REPS1, RERGL, RGS1, RGS13, RGS16, RGS2, RGSL1, RHOB, RIPOR2, RND1, RNF19A, RPA3, RPE65, RPL27A, RRP12, RTN1, RTP4, RUFY2, S100A12, S100P, SAMD4B, SBNO2, SCAF4, SCD5, SCG3, SCRG1, SEC31B, SELE, SERHL2, SERPINB5, SERPIND1, SEZ6L2, SFI1, SGCA, SGCG, SH2D3A, SH3PXD2A, SIK1, SIT1, SLC16A7, SLC19A2, SLC19A3, SLC25A31, SLC25A37, SLC2A3, SLC35F5, SLC37A1, SLC5A3, SLC6A11, SLC6A6, SLC7A5, SLC9A5, SLCO4A1, SLN, SMPX, SNAI1, SNPH, SOCS3, SORBS1, SOX30, SOX5, SP1, SPDYE2, SPRR3, SPRY1, SPTLC3, SRRM2, SSX2B, ST8SIA1, STC1, STMN2, STX11, SYCE1L, TAC1, TAOK1, TBC1D19, TBKBP1, TCF7, TEKT2, TFAP2B, THAP9, THBD, THBS1, THRAP3, TIPARP, TLR7, TM6SF1, TMEM106C, TMEM156, TMEM158, TMEM259, TNFAIP3, TNFRSF10C, TNFRSF11B, TNFRSF12A, TNFRSF17, TNFSF14, TNKS2, TNNC1, TNNC2, TNNI1, TNNI2, TNNT1, TOM1L2, TOP3B, TPH1, TRAF4, TRAPPC10, TRAT1, TREM2, TRHR, TRIM46, TSR1, TTC22, TTN, UCN, UGT2B4, ULBP2, USP53, USP9Y, UTF1, VEGFA, VNN2, WARS1, WASL, WDR43, WIF1, WNT5B, XRCC2, ZBTB16, ZBTB44, ZBTB7C, ZFP36, ZIC1, ZNF157, ZNF160, ZNF257, ZNF331, ZNF41, ZNF611, ZNF669, ZNF696, ZNF721, ZNF76, ZNF814, ZNRF4
